Source: Rummagene, which extracts columns of genes from supplementary tables. Genes are given as human symbols even where the study used another organism, and not in the table's order.

Genes (5): FBXO17 FBXO2 FBXO27 FBXO44 FBXO6
Column: sensors-24-04087.nxml-Table_2-Name_of_FBG; sensors-24-04087.nxml-Table_3-Name_of_FBG

Paper: PMC11244492
